Paper: PMC8984963
Source: Rummagene, which extracts columns of genes from supplementary tables. Genes are given as human symbols even where the study used another organism, and not in the table's order.

Column: NIHMS1785225-supplement-3.xlsx-Table_S1-10_shared_genes_between_EB_and_EBdCas9_after_Dox_induction
Caption: maintained with no changes in EZH2 and H3K27me3 levels (Figures 1C, 1D, and S1A–S1D; **Table S1**)
Genes (8): AKAP1 BAG6 BEND3 EDNRB HAS3 KLHDC7A PMAIP1 ZYX

Column: NIHMS1785225-supplement-3.xlsx-Table_S1-Unnamed_11
Caption: maintained with no changes in EZH2 and H3K27me3 levels (Figures 1C, 1D, and S1A–S1D; **Table S1**)
Genes (7): AKAP1 BEND3 EDNRB HAS3 KLHDC7A PMAIP1 ZYX

Column: NIHMS1785225-supplement-5.xlsx-EB-Flag_D4_plus_vs_minus_Dox_co-Table_S3_EB-Flag_D4_plus_vs_minus_Dox_compared_to_Nakamura_et_al_in_vivo; NIHMS1785225-supplement-5.xlsx-EB-Flag_D4_plus_vs_minus_Dox_co-Unnamed_1
Caption: et al., 2017 and found acceleration of TE differentiation in EB-FLAG-expressing cells (Figures 6F; **Table S3**)
Genes (15): AGPAT3 AMOTL2 ANXA2 DLC1 FLNC H1-0 KRT18 KRT8 LRATD2 NID1 NR2F2 PDGFRB PKM SLC2A3 WLS

Column: NIHMS1785225-supplement-6.xlsx-EBdCas9_g5g5_trophoblast_transd-EBdCas9_g5g5_trophoblast_transdifferentiation_compared_to_no_guide_in_bulk_RNAseq; NIHMS1785225-supplement-6.xlsx-EBdCas9_g5g5_trophoblast_transd-Unnamed_1
Caption: than the no-guide controls (migration from PostE-EPI/PostL-EPI toward Post-paTE and PreL-TE state) (Figure 6K; **Table S4**)
Genes (159): ACTA1 ACTA2 ACTC1 ADGRD1 AFAP1 AMOTL2 ANGPT2 ANGPTL1 ANKRD1 ANKRD33B ANXA1 ANXA3 APLNR APOL2 APOL6 ARAP2 ATF3 B2M BHLHE40 BTG2 BTK CACNA1C CCN4 CD44 CD82 CDC42EP1 CDKN1A CDKN2B CEBPB CEBPD CLDN4 CNN1 COL12A1 COL1A1 COLEC12 CREB5 CSF1 CXCL16 CXCR4 CYP1B1 DACT1 DEPP1 DRD2 DTX3L DUSP5 DUSP8 EFNA1 EGR1 EGR4 ELF4 EMP1 EMP3 ENC1 EPSTI1 F2RL1 F3 FGF1 FILIP1L FOS FOSL2 FOXP2 FUT4 FZD4 GAD1 GADD45B GAS7 GATA3 GPER1 GPRC5A GREM1 HES4 HIP1R HR HSPB8 IFI6 IFIT2 IGF2 IGFBP5 INHBA IRF1 IRF7 ISL1 ITGA5 ITPKB JPH2 JUN JUNB KCNJ2 KCNV1 KLF4 KLF9 KRT14 KRT16 KRT17 KRT18 LOXL4 MAB21L2 MAB21L4 MAFF MCHR1 MDGA1 MXD1 MYC NEDD9 NFKB1 NOG NPPB NRN1 NUAK2 OAF OTUD1 PAPPA PARP9 PCDHAC2 PDGFB PEA15 PHOX2A PIK3R1 PLAGL1 PLK2 PLSCR1 PPP1R15A PRSS23 PTGER4 RAB7B RCAN1 RTL5 RYR2 S100A3 SAMD4A SEMA3D SERPINE1 SLC1A3 SLC8A1 SOCS1 SP110 SPRY2 ST8SIA4 STMN2 SULF1 TAGLN TDRD7 TENT5A TIMP3 TMEM62 TNF TNFAIP3 TNNT2 TNRC18 TRIM29 VAMP5 VWC2 WLS WNT10B WNT5B WNT6 ZFP36 ZNF503 ZNF704

Column: NIHMS1785225-supplement-6.xlsx-EBdCas9_g5g5_upregulated_and_ov-EBdCas9_g5g5_upregulated_and_overlap_genes_compared_to_Nakamura_et_al_APN_trophoblast_single_cells; NIHMS1785225-supplement-6.xlsx-EBdCas9_g5g5_upregulated_and_ov-Unnamed_1
Caption: than the no-guide controls (migration from PostE-EPI/PostL-EPI toward Post-paTE and PreL-TE state) (Figure 6K; **Table S4**)
Genes (30): ANKRD1 ANXA3 BHLHE40 BTG2 CLDN4 COLEC12 CYP1B1 DACT1 DNMT3L EFNA1 EGR1 EPSTI1 FOS FUT4 GADD45B GAS7 GATA3 GPRC5A HSPB8 ISL1 KRT18 NUAK2 PIK3R1 RYR2 SEMA3D SLC1A3 TNFAIP3 VAMP5 WLS ZFP36
